Gene lists read by software from the paper's tables and supplementary files (Rummagene). Names were converted to human gene symbols, whatever the organism studied; row order is not kept.

Genes (20): ECT2, SOX2, ANLN, RECQL4, KIF20A, PLK1, CDK1, CDKN2A, PRC1, CDH1, MCM2, MKI67, KIF23, CDC20, RAD51, EGLN3, AGR2, KIF14, AURKB, KRT31
Column: biology-11-01752.nxml--Unnamed_2
Caption: revealing the top 20 upregulated hub genes and the top 20 downregulated hub genes (**Table 2**)  The top 20 upregulated and 20 downregulated hub genes from the DEGs’ interaction networkNameGPR17ZBTB16CMTM5ACTC1USHBP1TRIM63ADRB2LRRK2NR4A1MEOX2CAV1CLEC4DCLEC4EGPR182SYNE3CRYABKANK2ALBLMO2HECW2

Genes (20): MEOX2, CLEC4E, ADRB2, ACTC1, ALB, ZBTB16, TRIM63, ACKR5, CLEC4D, CAV1, CMTM5, SYNE3, KANK2, GPR17, LMO2, USHBP1, CRYAB, NR4A1, LRRK2, HECW2
Column: biology-11-01752.nxml--Unnamed_5

Paper: PMC9774707
